Paper: PMC5558982
Gene lists read by software from the paper's tables and supplementary files (Rummagene). Names were converted to human gene symbols, whatever the organism studied; row order is not kept.

Column: pone.0183226.s001.docx-0-Unnamed_0
Caption: previously reported microarrays, indicating that high HP and OA-inducing surgical procedures affect similar genes (**S1 Table**)  Genes modulated similarly in the present study and in rodent OA models.List of all the 449 genes found to be modulated in both the present study and in the five studies by Gardiner et al., Bateman et al., Loeser et al., Appleton et al. and Wei et al. on cartilage samples from surgically induced OA in mice and rats. The table shows the gene symbol, the strongest fold change in our data and the time point, as well as the fold change and study, in which the gene was also modulated.(DOCX)  Click here for additional data file
Genes (428): ABCD4, ABCG1, ACTA1, ACTC1, ACTR5, ADAMTS5, ADAMTSL2, ADCK5, AFF3, AHDC1, ALDH1A3, ANGPT2, ANGPTL2, ANKRD12, ANKRD26, ANKZF1, ANXA6, APBA1, APC, APOC4, APPBP2, ARAF, ARGLU1, ARHGEF18, ARHGEF9, ARIH1, ARL8B, ATF1, ATF3, ATF4, ATF6, ATP6AP2, ATP6V0B, AVL9, B3GALT4, B3GNT2, B4GALT1, BCL10, BCL7A, BCORL1, BHLHE40, BMAL1, BMPER, BTG1, C1QTNF2, C4B, C8G, CACNA2D3, CADM1, CALM1, CBX8, CCDC127, CCDC159, CCDC69, CCDC77, CCNI, CCT4, CD14, CDADC1, CDC73, CDHR4, CDK17, CDO1, CEBPD, CENPP, CFAP100, CFD, CFLAR, CHD6, CHD9, CHDH, CHN2, CITED2, CLEC4D, CLTB, CMBL, CMTM7, CNNM3, COL20A1, COL2A1, COL5A1, COL5A3, COQ10B, CPEB4, CPM, CREB1, CRIM1, CRK, CROCC, CSPG4, CSPP1, CSRNP1, CTSH, CTSK, CUL1, CYS1, CYTL1, DCP1B, DDX3X, DGKQ, DHRS3, DLX5, DNAJA1, DNAJA4, DNAJB1, DNAJB4, DOCK6, DUSP6, E2F2, EAF2, ECHDC3, EDA2R, EGF, ENAH, ENGASE, ENPP1, EPC1, ERRFI1, EXD1, F11R, FAM161A, FAM180A, FAM89A, FBN1, FBP1, FBXL18, FBXO10, FEM1C, FEZ2, FGF11, FGF18, FGFR2, FGGY, FHIP1B, FHIT, FOS, FOSL1, FOXJ3, FOXP1, FTO, FZD1, FZD9, GADD45A, GALNT10, GBP2, GCNT2, GHR, GIGYF2, GLI2, GNA13, GPM6B, GPR135, GPRASP2, GREM1, GRIK5, GSDME, GTF2E1, H2AC6, HAGHL, HBEGF, HEATR5A, HECTD2, HNRNPR, HP, HSPA4, HSPH1, HYI, IER3, IER5, IFRD1, IL17RD, IL33R, ING4, INHBB, IQCE, IQGAP1, IRAG2, ITGB1, IVD, JMJD1C, JMJD8, KCND2, KCNK5, KCTD11, KCTD9, KIF5A, KLF4, KLF9, KLHL15, KLHL17, KLHL21, KLHL31, KMT5B, KRR1, KRTCAP3, LAMP2, LATS2, LDB3, LDLR, LGALS4, LIMCH1, LIMK2, LIN54, LIN7C, LRATD2, LRCH4, LRFN3, LRP4, LRRN4CL, LYSMD3, MACROD1, MAP1LC3B, MAP2K2, MAP3K12, MAP3K2, MASP2, MATN2, MBD1, MCL1, MED25, MET, METTL6, MEX3C, MFSD6, MICALL2, MINDY3, MINDY4, MMRN2, MOCS1, MPND, MSI2, MTF1, MTHFSD, MTMR7, MYL11, MZF1, N4BP3, NACAD, NAV1, NCAM1, NCK2, NCMAP, NECTIN3, NEDD4L, NFE2L2, NFIL3, NFIX, NLGN2, NMB, NOP56, NRAP, NRIP3, NT5E, OBSL1, OCIAD2, OGN, OLFML2B, OLFML3, OSBP2, OSBPL7, OSR2, PAFAH1B3, PARD3B, PCGF1, PCNX1, PDE4A, PDE4D, PDLIM3, PDZK1IP1, PFKFB4, PFKP, PHETA1, PHF3, PHKA2, PIEZO2, PIK3CD, PKN2, PLCXD2, PLEKHA1, PLP1, PLPP3, PLSCR1, PLXNA3, PPIC, PPM1J, PPP1R15A, PPP1R15B, PPP1R3C, PPP4R2, PPT1, PRDX1, PRKAG2, PRKG1, PRPF40A, PRR5L, PRRX1, PSAT1, PTGS2, PTP4A1, PTPN22, PTPRO, PUS7L, PYCR1, PYGM, RAB3A, RAB5A, RABGGTB, RAMP2, RANBP2, RASGEF1A, RASSF2, RBBP4, RBBP7, RBMS3, RCN3, REST, RFXANK, RGMA, RIIAD1, RIOK1, RND3, RNF170, RNF183, RNF19B, RNF4, RNFT2, RPS20, RSRC1, RTN4, RUNX1, RYBP, S100A5, SARDH, SAT2, SATB1, SBNO2, SCAI, SCARA3, SCD, SDF4, SEL1L, SEMA3A, SEMA3E, SERPINE1, SFI1, SFN, SGIP1, SGMS2, SGPL1, SH2B2, SH2D5, SH3BGRL2, SIL1, SKAP2, SKIC8, SKIL, SLBP, SLC1A2, SLC25A27, SLC30A1, SLC31A1, SLC35A3, SLC43A1, SLC5A3, SLC9A8, SMARCA1, SMPD3, SMPDL3A, SNED1, SOCS2, SOCS3, SOCS6, SOX5, SP4, SPATA2L, SPINK2, SPTY2D1, SRR, ST3GAL1, STARD4, STEAP2, STK17B, STOML1, SULT1E1, SYNJ2BP, SYPL1, TAB1, TCEAL3, TCF25, TEKT2, TGFB1I1, TICAM1, TLE2, TLK2, TM9SF1, TMBIM4, TMCC3, TMED5, TMEM140, TMEM64, TNFAIP6, TNIK, TOGARAM1, TOM1L2, TOP2A, TPM2, TRIB1, TRIM65, TRIM7, TTC28, TTLL3, TWSG1, UCMA, USP40, VAT1L, VCAM1, VPS4B, XIRP2, XYLT2, YOD1, ZFAND2A, ZFP41, ZGPAT, ZHX3, ZMAT1, ZNF414, ZRANB3, ZYG11B
